Paper: PMC8479278
Gene lists read by software from the paper's tables and supplementary files (Rummagene). Names were converted to human gene symbols, whatever the organism studied; row order is not kept.

Column: mmc2.xlsx-S12-Supplementary_Table-S12_The_76_immune_regulators_included_in_this_study
Caption: approach was implemented on plasma samples from an internal cohort of 227 PDAC patients (**Table S1**)  Data S1. Tables S1–S17
Genes (76): PRF1, HLA-DRB5, MICA, HLA-DPA1, CD27, BTN3A1, TGFB1, VEGFA, KIR2DL1, PDCD1LG2, CD80, HLA-B, HAVCR2, HLA-DQA2, IL1B, TNFSF4, ICOSLG, TNF, IL12A, IDO1, HLA-DPB1, EDNRB, TNFRSF18, IL1A, CXCL9, BTN3A2, IL13, VEGFB, HLA-A, CD40, TLR4, PDCD1, ADORA2A, ICOS, CD274, HLA-DQB1, CD28, TNFRSF4, CD276, HLA-DRA, SELP, TNFRSF9, CXCL10, KIR2DL3, HLA-C, IL2RA, ARG1, CX3CL1, ITGB2, HLA-DRB1, IL4, TNFRSF14, CTLA4, HLA-DQA1, CCL5, IL12B, IL10, LAG3, SLAMF7, GZMB, CD40LG, HMGB1, TNFSF9, IL2, IFNA2, MICB, HLA-DQB2, IFNA1, ENTPD1, IFNG, VTCN1, BTLA, CD70, GZMA, TIGIT, ICAM1

Column: mmc2.xlsx-S13-Supplementary_Table-S13_The_differnet_expression_pattern_and_prognostic_value_of_immune_checkpoint_genes_included_in_this_study
Caption: approach was implemented on plasma samples from an internal cohort of 227 PDAC patients (**Table S1**)  Data S1. Tables S1–S17
Genes (52): ID1, CCL5, PRF1, ITGB2, HLA-DQB1, TGFB1, BTN3A2, CD28, MICA, VEGFA, ICOS, HLA-DPB1, CXCL9, HLA-DPA1, ADORA2A, HLA-DRB1, MICB, TLR4, ARG1, HLA-DQA2, BTN3A1, IL1B, SLAMF7, CD40LG, ENTPD1, VEGFB, CD27, KIR2DL1, GZMB, HAVCR2, TNF, IL2RA, HMGB1, HLA-A, BTLA, LAG3, HLA-DRA, GZMA, ICAM1, IDO1, HLA-DRB5, TIGIT, HLA-DQA1, TNFSF4, HLA-C, CD274, HLA-B, CX3CL1, CD40, SELP, TNFRSF14, CXCL10

Column: mmc2.xlsx-S16-Supplementary_Table-S16_The_PDA_prognosis-associated_exLR_targets_identified_in_internal_exLR-seq_cohort
Caption: approach was implemented on plasma samples from an internal cohort of 227 PDAC patients (**Table S1**)  Data S1. Tables S1–S17
Genes (862): NUSAP1, EMILIN2, CSTB, CCT5, PLEKHG3, TMEM214, TSEN54, HRAS, CXorf38, SMG9, LPAR2, UNC119, HADHA, SMG6, SMG5, BOP1, NCLN, MAPRE3, RIN2, PRKN, BRMS1, RNF208, ELOB, LEFTY1, MTA2, TCEAL1, EIF3I, PES1, ZFPM1, WFDC1, HNRNPAB, ZMYND12, SNRPA, WDR83, HLA-F, PPTC7, DEF8, CCDC124, SEC22A, TAF4, SLC4A1AP, ANXA2, LGALS3BP, H2AC18, DIP2B, ZNF276, RBM15, SIGMAR1, BICDL1, CLEC4E, C22orf15, TBCD, TRRAP, NECAP2, PIH1D1, MIMS1, ACTR1A, HMBS, VIPAS39, ICAM2, ARL16, TP53I11, ZFP36, GXYLT1, CD2BP2, PARP16, CTNNBL1, PLCXD2, WDR6, ADD1, TSC1, TGM2, TUBA8, ZNF674, PLEKHM1, GRHPR, NPLOC4, DNM2, ZNF841, ZNF629, MRPL52, EEF2KMT, ELOVL1, RNASET2, AGAP3, ACTN4, LGALS3, ATAD3B, GNB2, RIC8A, ACSL5, POLR3H, FIBP, CGRRF1, TMEM259, MPI, NAA60, SOCS4, VAC14, TNFRSF1B, MSR1, SERPINB6, IFNGR2, PKP4, FGD5, MICAL1, TNRC18, SH3BP5L, PXN, SMPD3, ZNF169, RBM15B, NHERF2, EFNA1, GPR137, CAPN15, PCBP4, STIP1, GPN2, ZIK1, NLRC5, MAGED1, DLGAP4, NICOL1, TCAIM, RBPMS2, LARP4B, HSF1, SLC25A39, KEAP1, APOL2, RGS14, UQCRC1, CCT3, CRYBG1, LYL1, SPTBN1, VPS45, NDUFAF8, THADA, SPRED1, ADAMTSL4, ZBTB7A, H2BC18, IFITM3, ZFP36L2, PROSER1, MRPS5, MYD88, TRIO, SLC15A3, UACA, TRIM10, MYO1F, NFAM1, TP53BP2, ABCB4, EEF1D, SSR4, PRR11, ZNF213, ABCA7, PPP4C, NAP1L3, GRK6, VASP, JUP, WIPF2, SLC25A37, IQSEC1, TDRP, TBC1D10C, TIAM1, CYFIP1, ZBED4, ATOSB, SRSF9, PLEKHA6, CAPG, SDHAF2, LLGL2, FKBP2, ZNF732, ZNF486, RCC1, RGL4, FBXL12, PGP, SLC9D1, SOX5, DOCK5, CAPRIN2, PROB1, GPSM3, NOL4L, MTOR, GIN1, GAS2, ALKBH4, FDPS, PLEKHG2, VCP, AP2A1, PGRMC1, SLC35E2B, SMU1, NDUFB10, NDUFA12, GSTP1, RAD51D, DNAJC5, GBF1, NDUFB4, LYPD5, FEZ2, ARHGDIA, CLPB, PTPRO, ANKLE2, CLTA, HMGA1, NISCH, TRAF3, LMNB1, KATNIP, RPS6KA1, CDK18, PRR14, KLF2, KNOP1, HSPD1, SDC3, S100A9, FLAD1, AMN1, TLE3, ZNF626, JPT1, JMJD6, DUS1L, GTF2F2, TIMELESS, TEX15, ENC1, FAM91A1, BIN3, PAK1, SULF2, SLC39A11, MRPL24, NUP107, DNAJC7, BCL2A1, APOL1, ESF1, MEX3D, ZDHHC8, PAF1, FBXW7, TBC1D16, VARS1, QRICH1, NIF3L1, PRKDC, PLEC, CCDC57, CIZ1, TRAFD1, TRAPPC6A, ARHGAP27, TRAF2, PHRF1, VPS25, EXOSC7, SECTM1, IL32, MPPED2, ZNFX1, GPATCH4, SAFB2, BEX4, PHB2, ARGLU1, GOLGA3, GAS7, PPA1, MALSU1, ZCCHC14, C5orf24, ZDHHC15, USP54, UAP1L1, TRAPPC3, OGDH, DIDO1, BCL3, TICAM1, RRP1, CDK10, PILRA, MRPS31, RANBP3, CCDC174, SUCNR1, KIF21B, HMGXB4, ABHD17B, NTHL1, TRIM41, IRAK1, TSPAN14, ANO2, CANT1, RRP12, ABHD15, PLK2, BBC3, NUDCD3, EXTL3, TEP1, MAML2, GET4, PARD6G, NADSYN1, CSF3R, AKT1, FBRS, PRDM7, GAA, TSTD3P, AUP1, WNK1, AACS, LIMS2, SOCS3, DSEL, PRKCSH, TANC1, NFATC2IP, EZR, PHF7, COMMD6, HAVCR2, NOD2, KLHL36, ENO1, B3GALT6, ATXN2L, GBP1, LENG8, LDB1, RNF213, ACSF2, LRRC45, HNRNPU, CAMK2G, HCFC1, CFL1, CXXC5, HID1, NHS, ELF4, TKT, HLF, TINAGL1, SLC35A3, FLYWCH1, PITPNM3, ASL, PDIA5, MTCH1, ANAPC1, SPACA9, ZNF17, ARHGAP35, FAM13C, PTGER3, INTS3, MVP, SART3, PCYT1B, PARD6B, NSDHL, ACACA, RELA, E2F7, DVL1, PFN1, SHLD3, RUSC1, CSF2RB, PTCH1, EXD3, CSNK1E, HPCAL1, CBX8, SPTLC2, MAN1C1, UBE2I, USP21, IRF3, SIVA1, GLYR1, TGS1, LPIN1, NDUFB9, PPP1R13B, FLCN, LLGL1, KLHL28, HIVEP3, MBD6, SLC12A7, KIAA0825, DPF2, UNC93B1, PSMB6, MARK2, SUGP2, DPP9, PTGES2, SNCAIP, ZNF609, ZNF532, RABGEF1, FCGR2A, SIPA1L2, L3MBTL2, ZEB2, FRMD8, SH2D3A, SHC1, PYCR1, KLRC1, SLC12A9, EDRF1, PUS1, ZNF727, AFF2, AKR1B1, BSG, DDX41, NFKBIA, CTSD, SUCLG1, ZNF74, HACD1, EVI5L, OTUD1, HEATR5A, SLC9A9, LMO7, CARS2, SERINC2, KHSRP, CIAO2B, PLP2, CCNDBP1, SNX27, TCF25, DRC9, NT5C2, PIEZO1, PREB, EXOC3, ADAM8, CHFR, VPS29, RAB3C, SMG1, FASN, ACIN1, TRIM65, H2AX, PPM1G, LXN, RALA, DDX27, IGF2R, NPAS2, COG1, GJB5, ZSCAN25, EFHD2, PARP4, PKIG, NELFCD, CYP4F3, TIMM50, L1TD1, GCN1, ATG7, PTBP1, SNRNP27, PLEK2, SDHAF4, RNF40, PCNX3, EP400, SLC7A7, ELAVL1, ARMC6, PGD, ZWINT, FMN1, SIRPA, TCF20, ANXA11, MRPL28, MPZ, TARS1, GCAT, IRAG2, GIT2, TPD52L2, HSPH1, TOP1MT, CTSB, WNT5B, SLC25A38, VEGFA, DDX23, GIPC1, SMURF1, TMPRSS13, EFTUD2, MORC2, ST3GAL1, BCOR, MYO15B, RNF122, GTPBP1, UBL7, PTPN9, ANKRD52, ZNF621, NAT9, PSD4, SUN1, PSMC3, MAST2, ECI1, NOMO1, LRRC27, PYGO2, HM13, NADK, CARHSP1, CLCN4, SLC6A8, ACRBP, HSPB6, POMGNT2, ADAP1, ZBTB38, MED19, ARID1A, TXNDC9, ZCCHC8, RADX, TESC, SLC35F6, CASP10, TRERF1, FNIP2, SPATS2L, DHX9, UBC, SYS1, MTERF4, IKBKE, ADK, RAB6B, PBDC1, GBP2, PLEKHA8, IRF2BP1, IL18BP, PHB1, MAP2K1, CLDN5, CENPB, PITPNM1, UBAP1, MAP3K9, SAP30L, NR2F1, HGS, MAP4K4, SAP130, CD160, TYMP, GIGYF1, WSB2, CEP104, LRSAM1, CD99, SH2D4A, CHERP, ANKH, FBXL14, GTF3A, COX6A1, HS1BP3, EIF5AL1, TRIM27, SELENOW, HSP90AA1, TANC2, TCF7L2, OSBPL5, ITGAM, EXOC8, RPS6KA4, OSBPL3, IQSEC2, ARMC3, DPH2, SF3B4, BZW1, PDAP1, TSPAN3, GPS1, TUBG1, CAMSAP2, CFAP74, SPTAN1, SIPA1L3, AIF1, BCL7C, MAP2K2, SNX10, ZNF83, C1QB, HINFP, MDK, ZNF622, KLHL21, UBE2Q1, FGD6, IMPDH1, CCNE1, DBNL, INTS11, MYO5B, ACSS2, ADRA2A, TBC1D9B, LMAN2, CDK2AP2, CDK16, CHD7, VPS16, NPIPB5, HUWE1, PAXIP1, PHF19, H1-4, MAP4, SON, PPFIA1, PHAF1, PISD, ATP5MC2, SLC39A13, TRAK1, TAF12, ABR, CIT, SP1, TBL1X, PLIN2, PRKRIP1, MRPL4, RBM47, ZC3H12A, BLTP2, TET3, DLG5, DONSON, MAP3K11, PGK1, TMEM134, GRK2, SOX13, MRTO4, ACTR8, RAB35, PLD3, RBCK1, ZNF7, ATOX1, HELB, MED12, ACAP3, PI4KA, CFAP45, WDCP, ABAT, EWSR1, PREPL, TBL3, SMAD3, TK1, ATG16L2, PDCD7, GAK, VPS13B, SIRT7, LRRC14, PTMS, ATP11A, GALK1, ARHGEF2, DNAJC8, GFAP, KRT7, PITRM1, POLR2H, SLC41A1, PRR5L, BEST2, MAP7D1, NAPRT, BCORL1, LATS2, NARF, TCP1, PLEKHA1, ROGDI, ARRDC1, LGALS9, XAF1, SLC8B1, CLUH, UTP18, GPRC5A, BRI3, DVL3, ARAP3, SELP, DGKA, GPR4, MPV17, C5, OAS1, MMAA, HMGXB3, CLIC1, ITPR3, NMT1, TMEM184B, SAFB, ACTR3B, PA2G4, NCOA6, NSL1, DYNC1H1, HNRNPM, CAMTA2, CR2, CD4, TMEM94, ZNF333, DTX4, ZNF66, RASAL2, DPY19L2, RPS9, CC2D1B, NUDT1, ZNF496, XAB2, CBX4, SMPD4, GUCD1, FAAP20, RXYLT1, ACD, ZBBX, STX4, TDRD7, IQCE, STX1B, CLSTN3, EPS8, CPTP, ACADVL, EXOSC10, RGS12, PRDM15, CNOT3, VPS35, ACAD9, ZBTB17, RFTN2, BID, RNF126, PPARGC1B, PLCB3, HLA-DRB1, PPARG, PTGIS, SH3BP2, CEP152, SPG7, NINL, PLIN3, MAD1L1, HES1, RANGAP1, PMAIP1, NPDC1, DDX39A, PLB1, TUBGCP3, EIF3A, NFKBIZ, FOXK1, DOCK6, BLVRB, PSMB1, ZMIZ1, ENGASE, SCAMP4, CTH, RFX5, UBTF, TONSL, GPBAR1, TRANK1, DDX51, PPARD, MCM7, CARM1, DAP3, S100A16, RFFL, PER2, DNTTIP1, COMMD3, RIPOR2, SLC71A1, DOT1L, RAB44, UTP6, TLCD2, MFHAS1, SCPEP1, ISG20L2, PTPN7, NDUFS1, BRD4, GSDMD, ARHGEF5, SHKBP1, ZC3H18, ARHGAP26, JAGN1, MGST3, TASOR2, PPP1R15A

Column: mmc2.xlsx-S16-Unnamed_1
Caption: approach was implemented on plasma samples from an internal cohort of 227 PDAC patients (**Table S1**)  Data S1. Tables S1–S17
Genes (864): FDPS, MBD6, RFFL, TBC1D16, EFHD2, NUP107, TLE3, TRAF3, HLA-DRB1, MFHAS1, TCAIM, MAPRE3, S100A16, SLC25A39, RGS12, PROSER1, HSPB6, BCL3, CD2BP2, RIN2, E2F7, SOX13, IRF2BP1, IRAG2, TRIM27, PES1, PTBP1, COMMD6, PBDC1, CD99, RNF213, CLTA, IRF3, NDUFA12, TICAM1, CFAP74, CAPRIN2, HMBS, LOC122539214, RRP1, ARID1A, FMN1, PPP1R13B, UNC93B1, PITPNM1, ACD, MICAL1, ZNF629, MTCH1, LLGL1, PREB, GET4, PCBP4, SF3B4, MAP3K11, UTP18, EIF5AL1, PLP2, SIRT7, ROGDI, TRAFD1, CDK16, ANXA2, CLIC1, DNTTIP1, ZDHHC8, LRRC45, HINFP, PISD, PTMS, MRPL24, ARGLU1, ZFPM1, LMO7, ADD1, TGM2, PGRMC1, FLYWCH1, DDX23, ENC1, PDAP1, TANC2, EZR, ARRDC1, TCF25, ABCA7, TMEM94, ITGAM, SLC71A1, RIC8A, TINAGL1, LRRC27, IKBKE, IQSEC1, FASN, BRD4, GTF2F2, PCYT1B, CAPN15, EEF1D, SLC9D1, JMJD6, PDCD7, NSL1, TASOR2, CLCN4, AFF2, SERPINB6, ECI1, USP21, ELAVL1, ZNF7, PAK1, RAB44, ARHGAP35, MRPL4, HUWE1, PPM1G, HNRNPU, NOL4L, FBXL14, SAFB2, GBP2, BICDL1, RNF40, SLC35F6, ADAP1, TRIO, TSC1, ICAM2, CBX4, SUGP2, TUBA8, PLCXD2, NPDC1, GJB5, MTOR, ACTR8, SUN1, NDUFAF8, ZNF276, RBM15, TEX15, RBCK1, ALKBH4, HMGXB3, NUDT1, VARS1, DIP2B, ATAD3B, SPATS2L, TBL1X, PHB2, SH2D3A, ZDHHC15, CCT3, NDUFB9, ZBTB38, ADAMTSL4, DDX41, RAB6B, ARHGAP26, NELFCD, PRDM7, MYO15B, PARP4, ARHGEF2, NICOL1, PLEKHA6, TOP1MT, HSF1, HACD1, SPTAN1, FNIP2, PPP4C, SELP, MPPED2, CCNDBP1, DYNC1H1, POLR3H, DLGAP4, ATP11A, ZFP36L2, BID, TESC, RNF122, TXNDC9, HNRNPM, PHF7, MPV17, ACSL5, NADK, H2AX, PRDM15, PHB1, LYPD5, ZNF169, HPCAL1, LGALS3, LMAN2, ARL16, NPIPB5, PER2, MARK2, RAB3C, USP54, NPLOC4, HAVCR2, TEP1, VPS25, NTHL1, CD4, ZNF532, TRANK1, SDHAF4, ZNF626, GNB2, LARP4B, TPD52L2, ANO2, LIMS2, SOCS4, FIBP, SH3BP2, SUCLG1, IMPDH1, SP1, PI4KA, ADAM8, LYL1, ZFP36, PDIA5, GPR137, BCORL1, PLEKHM1, BCOR, LDB1, VEGFA, ASL, DVL1, BBC3, RPS9, EFNA1, CDK2AP2, ATOSB, APOL2, MSR1, PXN, TGS1, APOL1, IQCE, CAMTA2, SIGMAR1, MPI, LMNB1, NDUFS1, MRPL28, RPS6KA1, GPSM3, EWSR1, CARHSP1, ST3GAL1, NLRC5, SPTLC2, SERINC2, TKT, SNRPA, ANAPC1, RNF208, PIH1D1, DDX39A, ZNF621, HMGXB4, DPP9, ACADVL, NIF3L1, ESF1, PTPN7, GPS1, CASP10, PRKDC, IL18BP, ANKH, DAP3, ELOVL1, COX6A1, MIMS1, PSD4, CFAP45, RXYLT1, SMAD3, CLSTN3, CTSD, PGK1, RAD51D, LATS2, PHAF1, NDUFB10, DPF2, DUS1L, NT5C2, PLEK2, ZNF213, ANKLE2, PARP16, MAP2K2, WFDC1, NHS, CFL1, TRAF2, AIF1, SPTBN1, DEF8, PGD, GPR4, ACSF2, PLEC, RABGEF1, STIP1, PPARGC1B, HIVEP3, HELB, NINL, PSMB1, CAPG, ZSCAN25, MAP4, PLK2, IFITM3, IRAK1, GIT2, TLCD2, ZNF732, ZCCHC8, AP2A1, TAF4, GFAP, CC2D1B, RIPOR2, ATG7, CSNK1E, TBCD, GLYR1, PLCB3, ACACA, PTGES2, SULF2, UBC, SMU1, MYO1F, UTP6, SHC1, CIZ1, IQSEC2, PAXIP1, SAP130, OAS1, CXXC5, KRT7, TSEN54, TCF20, MTERF4, CRYBG1, ADK, ZMYND12, TUBGCP3, C5, GALK1, PGP, SMG1, DPY19L2, TUBG1, BCL2A1, RPS6KA4, CEP152, EXOSC7, KLHL36, SAP30L, KLF2, PRKCSH, BSG, ISG20L2, SOCS3, MYD88, GIPC1, TRIM65, GCAT, PIEZO1, ZNF674, SELENOW, NISCH, TNFRSF1B, WDR6, SLC8B1, PTGER3, GSTP1, HSPH1, HEATR5A, SOX5, KIAA0825, VPS35, TRIM10, POMGNT2, AACS, SCAMP4, GOLGA3, ZNF66, SLC7A7, VPS29, ADRA2A, ABHD15, ATXN2L, GTF3A, GIN1, MTA2, SPRED1, HMGA1, SLC6A8, LGALS3BP, SAFB, ELOB, STX4, CR2, DSEL, LENG8, PFN1, TET3, PYCR1, EEF2KMT, TMEM184B, PARD6G, RFTN2, TONSL, CCDC57, ZNF841, PPA1, HS1BP3, SLC12A9, NCLN, IGF2R, PLEKHA8, EVI5L, L1TD1, LRSAM1, MAP4K4, GIGYF1, QRICH1, PPTC7, CIT, DIDO1, PHRF1, FGD6, PSMC3, CCDC124, PYGO2, PRR14, AUP1, TANC1, NFKBIZ, DOCK6, GAS7, TDRP, TK1, HLF, SYS1, DOCK5, GRHPR, NHERF2, RUSC1, GXYLT1, PMAIP1, LLGL2, IFNGR2, TARS1, CHERP, SMPD3, NMT1, PITRM1, AGAP3, VPS45, EP400, PPARD, SDHAF2, TNRC18, MRTO4, GPN2, NAP1L3, POLR2H, ENO1, DNM2, TP53BP2, MAST2, ARHGDIA, UBE2I, TDRD7, KHSRP, KEAP1, GRK6, IL32, CSF3R, HID1, TMEM134, HRAS, RAB35, MORC2, LRRC14, TMPRSS13, RFX5, EXTL3, ABCB4, SMPD4, DONSON, CPTP, MAGED1, UACA, RBPMS2, SH3BP5L, CTSB, L3MBTL2, GPATCH4, GPBAR1, ZWINT, PTPN9, SLC35E2B, KLHL21, BLVRB, PLIN3, KNOP1, PTGIS, PRR5L, TRRAP, LXN, HSP90AA1, PAF1, MEX3D, HNRNPAB, CENPB, GCN1, ARAP3, FRMD8, ZCCHC14, SECTM1, TBC1D10C, WNT5B, PHF19, RADX, TAF12, ACTN4, CANT1, NPAS2, CCDC174, PLEKHA1, BZW1, BOP1, OSBPL3, ZNF727, TCF7L2, PKIG, EPS8, ZIK1, MMAA, SNX27, TIAM1, BEST2, RNF126, TBL3, SART3, CARM1, NFAM1, NAA60, MVP, CTNNBL1, DHX9, DNAJC8, CD160, SNRNP27, NAT9, FLAD1, ZBED4, UBTF, PLD3, TP53I11, BLTP2, SPG7, DOT1L, SLC39A13, NOD2, DGKA, BRI3, FAM13C, H1-4, HGS, HES1, MRPS31, EFTUD2, SUCNR1, FAM91A1, ATG16L2, ITPR3, NUDCD3, MAD1L1, OGDH, SRSF9, C5orf24, CLPB, PRKRIP1, TYMP, EXOC3, SMG9, UAP1L1, DTX4, AKR1B1, RASAL2, SLC39A11, DNAJC7, PTCH1, PITPNM3, ACRBP, NFKBIA, PPFIA1, HM13, SIRPA, GRK2, C22orf15, UBL7, PPARG, VPS16, SLC15A3, ZC3H18, ARMC6, NCOA6, GAS2, PPP1R15A, CGRRF1, RELA, PARD6B, CNOT3, MALSU1, MRPS5, GAK, STX1B, GAA, PTPRO, SHLD3, S100A9, LOC124903372, TIMM50, NARF, ZNF74, FGD5, DVL3, MAP2K1, RALA, LPIN1, ACTR1A, PREPL, ABAT, CDK18, PILRA, PRR11, RBM15B, NDUFB4, MYO5B, PSMB6, FLCN, PLB1, MED19, ZNF622, EXD3, B3GALT6, ENGASE, PUS1, PROB1, OTUD1, WNK1, DBNL, XAF1, HLA-F, MARS1, TCP1, KLHL28, DDX27, ARHGAP27, VCP, FOXK1, RBM47, LEFTY1, UNC119, JPT1, MGST3, EDRF1, ABHD17B, ZNFX1, H2BC18, ACAD9, WIPF2, UBE2Q1, MAP3K9, SHKBP1, SLC25A38, TBC1D9B, TRAK1, SLC9A9, CYFIP1, CSTB, ARMC3, KIF21B, BEX4, EXOC8, NSDHL, HSPD1, MAP7D1, VAC14, SIPA1L2, ZEB2, ACSS2, XAB2, CDK10, CLEC4E, DDX51, CHD7, PLEKHG3, HADHA, CYP4F3, PLEKHG2, KLRC1, INTS3, SNX10, EIF3I, CBX8, CLDN5, GTPBP1, BRMS1, WDCP, SIPA1L3, SMURF1, ANKRD52, TRAPPC3, NECAP2, SLC41A1, CAMSAP2, NOMO1, HCFC1, TRERF1, TCEAL1, PKP4, CSF2RB, ACAP3, EIF3A, ABR, WDR83, RANBP3, VPS13B, OSBPL5, CAMK2G, RGL4, SMG5, ZBBX, NAPRT, BCL7C, ANXA11, TMEM259, EXOSC10, ZNF496, GSDMD, UQCRC1, SEPTIN9, WSB2, CEP104, ZNF609, ATOX1, CCNE1, GUCD1, RCC1, TRIM41, NADSYN1, MED12, MPZ, SLC25A37, COMMD3, TSPAN14, TRAPPC6A, ZC3H12A, COG1, NFATC2IP, ZNF333, VASP, CHFR, RGS14, SLC35A3, ACIN1, TSPAN3, SIVA1, BIN3, NUSAP1, AMN1, ZNF83, CIAO2B, FKBP2, RNASET2, JAGN1, LGALS9, SLC12A7, ZNF486, CCT5, PCNX3, C1QB, SLC4A1AP, SNCAIP, ZBTB17, MDK, ZBTB7A, EMILIN2, SH2D4A, ARHGEF5, GBP1, SPACA9, CLUH, ACTR3B, FBXW7, ZNF17, MAN1C1, SEC22A, CTH, DRC9, FCGR2A, DPH2, DNAJC5, FAAP20, UBAP1, JUP, MRPL52, GPRC5A, TMEM214, SDC3, FEZ2, FBXL12, GBF1, KATNIP, ELF4, RRP12, AKT1, LPAR2, INTS11, PLIN2, FBRS, VIPAS39, RANGAP1, CXorf38, CARS2, NR2F1, SSR4, DLG5, MCM7, SMG6, PRKN, TIMELESS, PA2G4, ZMIZ1, SON, MAML2, SCPEP1, ATP5MC2, THADA
